Source: Rummagene, which extracts columns of genes from supplementary tables. Genes are given as human symbols even where the study used another organism, and not in the table's order.

Genes (10): ATP5PF, F10, F11, F12, F2, F3, F5, F7, F8, F9
Column: molecules-25-02607.nxml--Run
Caption: each of the basal media supplemented with renewable natural polymers were prepared according to **Table 4**  FFD matrix for six variables with coded values for the growth enhancement, cellulolytic and hemicellulolytic enzyme productions of Lactobacillus plantarum RI 11AF1F2F3F4F5F6F7F8F9F10F11F12F13F14F15F16

Paper: PMC7321320
